Paper: PMC11742578
Source: Rummagene, which extracts columns of genes from supplementary tables. Genes are given as human symbols even where the study used another organism, and not in the table's order.

Column: ijpr-23-1-146026-s001.pdf-12-COMPONENT
Genes (5): C2, C3, C4A, C5, C6
